Gene lists read by software from the paper's tables and supplementary files (Rummagene). Names were converted to human gene symbols, whatever the organism studied; row order is not kept.

Genes (16): CD36, COMP, EDNRB, ERBB2, FGA, FGF19, FLRT1, GDNF, KIT, LAMA2, LRP1, MEPE, NOTCH1, SDC4, TGFBR2, THBS4
Column: v1.xml-Table_3-Symbol

Paper: PMC2734921
